Paper: PMC11150140
Gene lists read by software from the paper's tables and supplementary files (Rummagene). Names were converted to human gene symbols, whatever the organism studied; row order is not kept.

Column: CPR-57-e13606-s001.docx-0-Gene_of_interest
Genes (9): MT-ND4 TFAM ATP5F1A OPA1 DNM1L MT-CYB FIS1 ACTB UQCC2
